Paper: PMC7050524
Gene lists read by software from the paper's tables and supplementary files (Rummagene). Names were converted to human gene symbols, whatever the organism studied; row order is not kept.

Column: supp_gr.253328.119_Supplemental_Table_S8.xlsx-Sheet1-Symbol
Caption: Supplemental Material
Genes (1248): AACS, AADAC, AASS, AATF, ABAT, ABCA6, ABCA8, ABCB11, ABCB4, ABCC2, ABCC6, ABR, ABRACL, ACACB, ACAD11, ACADL, ACADM, ACADSB, ACAP1, ACBD5, ACMSD, ACO1, ACOT1, ACOT12, ACOT4, ACOT8, ACOX2, ACSL1, ACSM2A, ACSM2B, ACSM3, ACSM5, ACSS1, ACSS2, ACSS3, ACY1, ACY3, ADA, ADA2, ADD3, ADH1B, ADH4, ADH6, ADHFE1, ADNP, ADO, ADPRH, AEBP1, AFMID, AFTPH, AGL, AGXT, AIF1, AKAP8L, AKR1B1, AKR1C2, AKR1C4, AKR1D1, AKR7A3, ALAD, ALDH1A3, ALDH1L1, ALDH1L2, ALDH5A1, ALDH6A1, ALDH8A1, ALDOB, ALKBH5, ALOX5, ALPL, ALS2, AMACR, AMDHD1, AMPD3, AMT, ANAPC1, ANAPC4, ANAPC7, ANKRD44, ANXA1, ANXA3, AOC3, AOX1, AP5Z1, APAF1, APBB1IP, APCS, APLP2, APOBEC3C, APOBEC3G, APOBR, APOC3, APOC4, APOL2, AQR, ARAP1, ARG1, ARHGAP18, ARHGAP25, ARHGAP30, ARHGAP4, ARHGAP45, ARHGAP9, ARHGDIB, ARHGEF11, ARHGEF2, ARHGEF6, ARL2, ARL6IP4, ARNT, ARRB2, ASAP1, ASF1A, ASH2L, ASL, ASNS, ASPDH, ASPN, ASS1, ATG16L1, ATG9A, ATP1B3, ATP2A3, ATP2B1, ATP2B2, ATPAF1, ATPAF2, AUH, BAAT, BABAM2, BACC1, BAG3, BASP1, BBOX1, BCAM, BCAS2, BCAT1, BCKDHA, BCKDHB, BDH1, BGN, BHMT, BHMT2, BIN2, BIRC6, BLOC1S1, BLOC1S4, BLTP3A, BLTP3B, BLVRA, BOD1L1, BOP1, BPHL, BRAP, BRAT1, BRD4, BST1, BST2, BTK, BTN3A3, C1QA, C1QB, C1QC, C1orf35, C2orf72, CACNA2D1, CAPG, CARMIL1, CASP1, CASP4, CBFB, CBL, CBR4, CBS, CCDC134, CCDC80, CCNK, CD163, CD163L1, CD180, CD2, CD200, CD276, CD2BP2, CD36, CD38, CD3E, CD44, CD47, CD48, CD74, CD84, CDC16, CDC23, CDC27, CDC40, CDC73, CDK1, CDK12, CDK2, CDK4, CELF2, CEP170, CERS4, CES1, CES2, CFD, CFI, CFL2, CHAMP1, CHD1L, CHERP, CHN2, CIB1, CISD3, CLDN1, CLIC2, CLIC6, CLN5, CLYBL, CMBL, CNN1, CNN2, CNOT2, COA7, COASY, COBLL1, COL12A1, COL14A1, COL1A1, COL1A2, COMMD2, COPS7B, COPZ2, COQ3, COQ5, COQ8A, COQ9, CORO1A, CORO7, COTL1, CPS1, CPSF2, CPSF3, CPVL, CRAT, CREB1, CREBBP, CRELD2, CRIP1, CRLF3, CRNKL1, CROT, CRYAB, CRYM, CSK, CSNK1A1, CSTF2T, CSTF3, CTBP2, CTH, CTR9, CTSC, CTSS, CWC27, CWF19L1, CXorf38, CYBB, CYP1A2, CYP2A6, CYP2B6, CYP2D6, CYP2J2, CYP3A4, CYP4A11, CYP4F11, CYP4F2, CYP4F3, CYP51A1, CYP8B1, DAB2, DAGLB, DAO, DBN1, DBR1, DBT, DCAF11, DCAKD, DCK, DCLK1, DCN, DCP1A, DCTD, DCXR, DDO, DDX18, DDX20, DDX21, DDX23, DDX27, DDX39A, DDX47, DECR2, DEF6, DGKA, DHRS1, DHRS11, DHRS4, DHTKD1, DHX16, DHX8, DIDO1, DMGDH, DNAJC10, DNAJC2, DNAJC25, DOCK1, DOCK10, DOCK11, DOCK2, DOCK8, DOK2, DPCD, DPF2, DPYS, DPYSL3, DRAP1, DUSP12, DYNLT1, DYRK1A, EARS2, ECHDC2, ECI2, EDC3, EFEMP1, EHBP1, EHBP1L1, EHHADH, ELMO2, ELOVL1, EMG1, EMILIN1, ENDOD1, ENG, ENO2, ENOSF1, ENPP4, ENTPD1, ENY2, EP300, EPB41L2, EPB41L3, EPHX1, EPHX2, ERCC2, ESRRB, EVL, EXD2, EXOC6, EXOSC10, F13A1, F5, FABP5, FAH, FAM234A, FAM50A, FAP, FASTKD5, FBLIM1, FBLN2, FBXO4, FCER1G, FCGR2B, FDXR, FEN1, FERMT3, FGGY, FGL2, FHL2, FHL3, FHOD1, FIBP, FKBP10, FKBP9, FLNA, FMNL1, FMNL2, FMO3, FMO4, FMOD, FN3K, FNBP1, FOLR2, FOXK1, FRMD8, FRRS1, FTH1, FUOM, FUS, FYB1, G6PC1, GAMT, GAS2, GATAD2B, GBA3, GBP2, GBP5, GCC2, GCDH, GCHFR, GCKR, GCLC, GDA, GEMIN4, GEMIN5, GFER, GFM2, GGCX, GGT5, GIMAP1, GIMAP4, GIMAP5, GIMAP7, GLDC, GLIPR2, GLS, GLS2, GLYAT, GLYATL1, GLYCTK, GMFG, GMIP, GNB4, GNE, GNG2, GNL2, GNMT, GNPDA2, GOLM1, GOLM2, GPC1, GPC3, GPC4, GPD1, GPD1L, GPKOW, GPN1, GPR107, GPSM3, GPT, GPT2, GPX3, GRHPR, GRK2, GRN, GSN, GSTA1, GSTM2, GSTP1, GSTZ1, GTF2B, GTF2F2, GTF2H2, GTF2H4, GTF3C1, GTF3C2, GTF3C5, GTPBP4, GUCY1A1, GYS2, H1-3, HAAO, HABP2, HACL1, HAGH, HAO2, HAT1, HCK, HCLS1, HDAC2, HDAC3, HDAC6, HDDC2, HEATR1, HGD, HID1, HK1, HK2, HK3, HKDC1, HLA-C, HLA-DMA, HLA-DMB, HLA-DPB1, HLA-DQA1, HLA-DQB1, HLA-DRA, HLTF, HMCN1, HMGCS2, HMOX1, HNF1A, HNF4A, HOGA1, HPD, HPS6, HSD11B1, HSD17B6, HSD17B8, HSDL2, HSPA12A, ICAM1, IFI16, IFI30, IFIT2, IFITM3, IGF2BP1, IGF2BP2, IGF2BP3, IGFBP3, IGFBP7, IKBIP, IKBKB, IL16, IL18, IL1RAP, IL1RN, IL4I1, IMPDH1, INPP4A, INPP5D, INPPL1, INTS13, INTS2, INTS3, INTS6, INTS7, INTS9, IPO9, IQGAP1, IRF2BP1, IRF9, IRS1, IRS2, ISG20, ISLR, ISYNA1, ITGA2, ITGA4, ITGAL, ITGAM, ITGAV, ITGAX, ITGB2, ITGB5, ITM2B, ITPA, ITPR1, JCHAIN, JMJD6, KCNAB2, KCTD12, KDM1A, KDM3B, KHK, KIF2A, KLC1, KPNA2, KRT17, KRT19, KRT7, KXD1, KYAT1, LAIR1, LAMA2, LAMB1, LARP4B, LCP1, LCP2, LDHB, LDHD, LEMD3, LEO1, LGALS3, LGALS3BP, LGALS9, LIG1, LIG3, LIMS1, LIMS2, LIN7C, LLGL1, LMCD1, LMF1, LMNB2, LMOD1, LNPEP, LONP2, LPCAT2, LPXN, LRCH1, LRCH4, LRRC1, LRRFIP2, LSP1, LTBP1, LTBP2, LTBP4, LUM, LXN, LY75, LYN, LYZ, MAD1L1, MAGED2, MAL2, MAOA, MAP1B, MAP3K7, MAP7, MAP7D1, MAPK13, MARK2, MATN2, MCCC1, MCM2, MCM3, MCM4, MCM5, MCM6, MCM7, MCU, MDC1, MEAK7, MECR, MED1, MED14, MED23, MED24, MED27, METTL1, MFGE8, MGME1, MIA2, MICAL1, MICALL2, MICU2, MIMS2, MLKL, MLX, MLYCD, MMAA, MMP14, MMP9, MMUT, MNAT1, MNDA, MOCS1, MPDZ, MPO, MPZL1, MRC2, MRGBP, MRPL14, MRPS23, MRPS26, MRPS5, MSH2, MSH3, MSH6, MSI1, MSR1, MT2A, MTA1, MTHFD1, MTPAP, MTTP, MVK, MX1, MYH11, MYO1E, MYO1F, MYO1G, MYO5A, MYO9B, MYOF, MYORG, MZB1, NAA20, NAA25, NAA35, NAA50, NADK, NAT10, NBEAL2, NBN, NCBP1, NCEH1, NCF2, NCF4, NCK2, NCKAP1L, NCOA5, NCOR2, NDC1, NDRG2, NELFA, NELFE, NFATC2, NFIA, NFKBIE, NGEF, NGFR, NHERF2, NIBAN1, NIBAN2, NID1, NIFK, NLE1, NNMT, NNT, NOCT, NOP2, NOSIP, NPC1, NPM3, NRBP1, NRP1, NUBPL, NUDCD1, NUDT6, NUDT8, NUP107, NUP188, NUP205, NUP210, NUP43, NUP85, NUP88, NUP98, NXF1, NXN, OAS2, OCIAD2, OGDHL, OLFML1, ORC4, OSBPL3, OTC, OTULINL, OXCT1, P2RX4, P4HA2, PACS1, PAF1, PAFAH1B3, PAG1, PAH, PAK4, PALD1, PALLD, PALM, PALM2AKAP2, PALM3, PALMD, PANK2, PAPOLA, PAPSS1, PARP14, PARP4, PARS2, PARVG, PC, PCID2, PCIF1, PCK1, PCK2, PCNA, PCOLCE, PCYT2, PDE6D, PDK2, PDLIM3, PDLIM7, PDP1, PDS5A, PECR, PELP1, PEMT, PEX11G, PEX6, PFDN5, PFKM, PFKP, PGM2L1, PGRMC1, PHF3, PHF6, PHKG2, PHLDB1, PHYH, PHYKPL, PIGO, PIGS, PIGU, PIK3CD, PIP4K2A, PIPOX, PKLR, PKM, PKN1, PLBD1, PLBD2, PLCB2, PLCG2, PLEK, PLEKHA6, PLEKHM1, PLEKHO2, PLIN5, PLOD2, PLTP, PLXDC2, PLXNC1, PLXND1, PM20D2, PML, PNN, POGLUT3, POLD1, POLD2, POLDIP3, POLE3, POLR1A, POLR1G, POLR2A, POLR2G, POLR3C, PON3, POP1, POSTN, POU2F1, PPIC, PPIH, PPIL2, PPIL4, PPP1R18, PPP1R9B, PPP3CB, PPP4R1, PPP4R3A, PPWD1, PQBP1, PRELP, PREPL, PREX1, PRKAB2, PRKAR2B, PRKCB, PRKCD, PRKCI, PROC, PROCR, PRODH2, PRORP, PROS1, PRPF3, PRPF38A, PRPF38B, PRPF39, PRPF4, PRPF40A, PRRC2A, PRRC2C, PSMB10, PSMB6, PSME4, PSPH, PTGIS, PTGR1, PTGS1, PTK7, PTPN6, PTPRC, PTPRCAP, PTPRE, PTPRJ, PUM1, PUM3, PUS7, PXMP2, PYCARD, PYCR1, PYCR2, QPRT, QRICH1, QSOX1, RAB12, RAB17, RAB22A, RAB31, RAB34, RABL6, RAC2, RAD21, RAE1, RAI14, RAP2B, RAPH1, RASA1, RASAL3, RASSF2, RAVER1, RBBP5, RBBP6, RBKS, RBM17, RBM22, RBM26, RBM27, RBP4, RBPJ, RCC2, RCN3, RCOR1, RCSD1, RDH16, REEP6, REL, RELB, RENBP, RFC1, RFC2, RFC3, RFC4, RFC5, RGN, RGS10, RHOG, RIN3, RIOX2, RIPOR1, RMDN2, RMND1, RNASEH2A, RNASEH2B, RNASEH2C, RNF20, RNF40, RNGTT, RNMT, ROBO1, RPAP1, RPP30, RPRD1A, RPRD2, RPS6KA4, RPUSD2, RRM1, RRM2, RRP1B, RSL1D1, RTF1, RUFY2, RWDD1, S100A11, S100A4, S100B, S100P, SAAL1, SAMD9, SAMHD1, SARDH, SARNP, SASH3, SBNO1, SCAF11, SCAF8, SCAP, SCCPDH, SCO2, SCP2, SCRN1, SDF2, SDS, SEC14L2, SEC16B, SEH1L, SELENBP1, SELENOM, SELL, SEPHS2, SEPSECS, SERPINB9, SERPINF1, SF3B4, SF3B6, SGF29, SH3BGRL, SH3BGRL3, SH3BP1, SH3PXD2B, SHMT1, SIN3A, SIPA1, SIPA1L3, SIRT3, SKAP2, SLC12A2, SLC12A9, SLC1A4, SLC1A5, SLC22A1, SLC22A7, SLC25A10, SLC25A12, SLC25A13, SLC25A15, SLC25A24, SLC25A42, SLC26A1, SLC27A1, SLC27A2, SLC27A5, SLC37A4, SLC39A14, SLC3A2, SLC4A1AP, SLC6A1, SLCO1B1, SLCO2B1, SLFN5, SMAD2, SMAP1, SMARCA1, SMARCA5, SMARCB1, SMARCC1, SMARCC2, SMARCD1, SMC1A, SMC2, SMC3, SMC4, SMCHD1, SMG5, SMG8, SMG9, SMN1, SNRNP40, SNRPB2, SNRPC, SNW1, SNX7, SOAT1, SOD2, SOD3, SORD, SOS1, SPARC, SPART, SPATS2, SPECC1, SPRYD4, SPTBN2, SRC, SREK1, SRI, SRPK1, SRSF9, STAB1, STAG1, STAG2, STAM, STARD10, STARD5, STAT5A, STBD1, STING1, STK10, STK26, STK3, STK39, STK4, STMN1, STRN, STRN4, STX6, STX7, STXBP2, SUGCT, SULT1B1, SULT2A1, SUOX, SUPT6H, SUSD2, SYK, SYMPK, SYNPO2, SYNRG, TAF6, TAGLN, TANC1, TAP1, TAP2, TAT, TAX1BP3, TBC1D10C, TBCC, TBXAS1, TCEA3, TCIRG1, TDRKH, TELO2, TEP1, TES, TEX10, TFCP2, TFIP11, TFR2, TFRC, TGFB1, TGFB1I1, TGFBRAP1, THBS1, THBS2, THEMIS2, THNSL1, THOC1, THOC2, THOC3, THOC5, THOC6, THOC7, THY1, TIA1, TIGAR, TIMM8A, TIMP1, TJP3, TKFC, TMED3, TMEM135, TMEM245, TMEM38B, TMEM65, TMEM87B, TMEM97, TMSB10, TMUB2, TMX3, TNC, TNFAIP8, TNXB, TOMM34, TOP2B, TOR4A, TP53BP1, TPM2, TPM4, TPPP3, TRAPPC4, TRIM22, TRIM24, TRIM47, TRIP10, TRMT5, TRMT6, TRMT61A, TRMT61B, TRPV2, TRRAP, TTC36, TTPAL, TUBB3, TUBGCP2, TUBGCP3, TXLNG, TXNDC9, TXNL4A, TYMP, UAP1L1, UBE2Q1, UBE4A, UBQLN2, UBR5, UBR7, UBXN7, UBXN8, UCHL1, UGT1A1, UGT1A3, UGT1A4, UGT1A7, UGT1A9, UGT2B10, UGT2B15, UGT2B17, UGT2B4, UGT2B7, UNC119B, UNC13D, UNC93B1, UPB1, UROC1, USP11, USP30, USP39, VASP, VAV1, VCAN, VIL1, VNN2, VPS11, VRK1, VSNL1, VWA1, VWA5A, VWA8, WAC, WAPL, WAS, WASHC3, WBP11, WDFY4, WDR12, WDR18, WDR36, WDR4, WDR5, WDR70, WIPF1, WRNIP1, XAB2, XDH, XPC, XPO5, XYLB, YBX3, ZAP70, ZC3H11A, ZC3H14, ZC3H4, ZC3HC1, ZCCHC8, ZMYND8, ZNF787, ZNF830

Column: supp_gr.253328.119_Supplemental_Table_S8.xlsx-Sheet2-Symbol
Caption: Supplemental Material
Genes (458): AACS, ABCA8, ABCB4, ABR, ABRACL, ACAP1, ACSM5, ACSS1, ADA, ADH1B, ADH4, ADO, ADPRH, AEBP1, AIF1, AKR7A3, ALDH1A3, ALDH1L2, ALDH8A1, ALOX5, ALS2, AMPD3, ANKRD44, ANXA1, APOBEC3C, APOBEC3G, ARAP1, ARHGAP18, ARHGAP25, ARHGAP30, ARHGAP4, ARHGAP45, ARHGAP9, ARHGDIB, ARHGEF2, ARHGEF6, ARNT, ARRB2, ASAP1, ASNS, ASPDH, ASPN, ATP1B3, ATP2A3, BACC1, BASP1, BBOX1, BCAT1, BGN, BLVRA, BST1, BTK, C1QA, C1QB, C1QC, CACNA2D1, CAPG, CARMIL1, CASP1, CASP4, CBFB, CBL, CD163, CD180, CD2, CD200, CD38, CD3E, CD44, CD47, CD48, CD74, CD84, CELF2, CFD, CLIC2, CNN1, CNN2, COA7, COL12A1, COL14A1, COL1A1, CORO1A, CORO7, COTL1, CRELD2, CRIP1, CRLF3, CSK, CTBP2, CTH, CTSC, CTSS, CXorf38, CYBB, CYP1A2, CYP3A4, CYP4F3, DAB2, DBN1, DCK, DCLK1, DCN, DCTD, DDX21, DGKA, DMGDH, DOCK1, DOCK8, DOK2, DPCD, DPYSL3, DYNLT1, EFEMP1, EHBP1L1, ELMO2, EMILIN1, ENDOD1, ENG, ENTPD1, EPB41L2, EPB41L3, EVL, FABP5, FAP, FBLIM1, FBLN2, FCER1G, FERMT3, FGL2, FHL2, FHL3, FHOD1, FKBP10, FKBP9, FLNA, FMNL1, FMNL2, FMO3, FMOD, FNBP1, FRMD8, FRRS1, FYB1, GBP5, GIMAP1, GIMAP4, GIMAP5, GIMAP7, GLIPR2, GLS2, GLYAT, GMFG, GNB4, GNG2, GNPDA2, GOLM1, GPC1, GPC4, GPD1, GPD1L, GPSM3, GPT, GRK2, GRN, GSN, GSTP1, GSTZ1, GTF2F2, GYS2, H1-3, HABP2, HCK, HCLS1, HDDC2, HID1, HK1, HK3, HLA-C, HLA-DMA, HLA-DMB, HLA-DPB1, HLA-DQA1, HLA-DQB1, HLA-DRA, HNF1A, HNF4A, HOGA1, HPD, HSD11B1, ICAM1, IFI16, IFI30, IGFBP3, IGFBP7, IKBKB, IL16, IL18, IL4I1, IMPDH1, INPP5D, IQGAP1, IRS1, ISG20, ISYNA1, ITGA2, ITGA4, ITGAL, ITGAM, ITGAV, ITGAX, ITGB2, ITGB5, ITPR1, JCHAIN, KCNAB2, KCTD12, KLC1, KXD1, LAIR1, LAMA2, LCP1, LCP2, LDHB, LDHD, LGALS3, LGALS3BP, LIMS1, LMCD1, LMNB2, LNPEP, LPCAT2, LPXN, LRCH4, LSP1, LTBP1, LTBP2, LUM, LXN, LYN, LYZ, MAL2, MAP1B, MAPK13, MARK2, MCU, MEAK7, MFGE8, MGME1, MICAL1, MICALL2, MLKL, MMP14, MNDA, MPO, MRC2, MSH3, MSR1, MYO1E, MYO1F, MYO1G, MYO5A, MYO9B, MYOF, MYORG, MZB1, NADK, NCEH1, NCF2, NCF4, NCK2, NCKAP1L, NFKBIE, NGEF, NGFR, NIBAN1, NIBAN2, NRBP1, NRP1, NXN, OTULINL, P4HA2, PACS1, PALLD, PALM3, PAPSS1, PARP14, PARP4, PARVG, PCOLCE, PDLIM3, PDLIM7, PDP1, PEX11G, PFKP, PGM2L1, PHYKPL, PIK3CD, PIP4K2A, PKM, PKN1, PLBD1, PLCG2, PLEK, PLEKHA6, PLEKHM1, PLEKHO2, PLOD2, PLXDC2, PLXND1, PML, POGLUT3, POSTN, PPIC, PPP1R18, PPP1R9B, PPP3CB, PRELP, PRKAR2B, PRKCB, PRKCD, PROCR, PSMB10, PTGIS, PTGS1, PTK7, PTPN6, PTPRC, PTPRCAP, PTPRE, PTPRJ, PYCARD, PYCR1, QSOX1, RAB12, RAB22A, RAB31, RAB34, RABL6, RAC2, RAI14, RAP2B, RAPH1, RASAL3, RASSF2, RAVER1, RBPJ, RCC2, RCN3, RCSD1, RELB, RGS10, RHOG, RIN3, RIPOR1, RNASEH2A, RNASEH2C, RPS6KA4, RPUSD2, S100A11, S100A4, S100B, SAMHD1, SASH3, SCAP, SCRN1, SDS, SELENOM, SERPINB9, SERPINF1, SH3BGRL, SH3BGRL3, SH3BP1, SIPA1, SIPA1L3, SKAP2, SLC12A2, SLC22A1, SLC25A24, SLC3A2, SLFN5, SMARCA5, SMARCC1, SOAT1, SOD3, SPARC, SPART, SPECC1, SRC, STAB1, STARD5, STAT5A, STBD1, STING1, STK10, STK3, STK39, STK4, STX7, STXBP2, SULT1B1, SUSD2, SYK, SYNPO2, TAGLN, TAP1, TAP2, TAT, TAX1BP3, TBC1D10C, TBXAS1, TCEA3, TCIRG1, TES, TGFB1I1, TGFBRAP1, THBS1, THBS2, THEMIS2, THY1, TIA1, TIGAR, TIMP1, TKFC, TMED3, TMEM65, TMEM87B, TMEM97, TMX3, TNC, TNFAIP8, TOR4A, TPM2, TPM4, TPPP3, TRAPPC4, TRIM47, TRIP10, TRMT61B, TTC36, TUBB3, UGT1A3, UGT1A4, UGT2B7, UNC93B1, VASP, VAV1, VCAN, VSNL1, VWA1, VWA5A, WAS, WIPF1, XAB2, YBX3, ZAP70, ZNF787, ZNF830
